Source: Rummagene, which extracts columns of genes from supplementary tables. Genes are given as human symbols even where the study used another organism, and not in the table's order.

Genes (192): ACAA1, ACAT1, ACOT13, ADI1, AKR7A2, AKR7A3, ALDH1L1, ALDOB, AP1M2, APOE, ATP5F1E, ATP5MC3, ATP5MG, ATP5MJ, ATP5MK, ATP5PB, ATP5PD, ATP5PF, ATP5PO, ATP6V0E1, BHMT, BHMT2, BKGD, C1R, C1S, CALM1, CALML3, CCL15, CDK2AP2, CFDP1, CHCHD10, CISD1, CISD3, CKB, COLEC11, COX14, COX17, COX5A, COX5B, COX6A1, COX6A2, COX6C, COX7A1, COX7A2, COX7B, COX7C, COXFA4, CRYAB, CRYL1, CSRP2, CTSH, CTXN3, CYB5A, CYP4A11, DBI, DCXR, DDIT3, DDT, DHRS4L2, DNAJB9, DNAJC15, DNAJC19, DYNLL1, ECHS1, ECI2, EIF1, ETFB, ETNK2, FABP1, FAM151A, FBP1, FKBP2, G0S2, GCDH, GCHFR, GLRX, GLYAT, GPD1, GPX3, GRHPR, GSTA1, GSTA2, GSTZ1, H4C3, HAO2, HERPUD1, HGD, HPD, HSPA8, HSPE1, HYAL1, ID2, IDH2, KGD4, KHK, LDHB, LGALS2, MANF, MAOA, MCCD1, MCRIP2, MDH1, MGST2, MPC1, MPC2, MPLKIP, MRPL32, MRPL41, MSRA, MYL12B, NAPSA, NDUFA12, NDUFA2, NDUFA6, NDUFAB1, NDUFB1, NDUFB11, NDUFB2, NDUFB4, NDUFB9, NDUFC2, NUPR1, PCK1, PCK2, PCP4, PCSK1N, PDZK1, PDZK1IP1, PEBP1, PHYH, PIPOX, PLAAT2, PLAAT4, PLCXD2, POLR2L, PSMA7, PSME1, PTGR1, PXMP2, QDPR, RAB11FIP3, RAB17, RARRES2, RBP5, RHCG, RIDA, RNF152, RNF186, RPS13, RPS23, RPS27A, RPS27L, S100A1, SAA1, SAT2, SCNN1A, SDC1, SDF2L1, SERPINF2, SH3YL1, SLC13A3, SLC16A9, SLC22A6, SLC25A5, SLC34A3, SLC5A10, SLC5A12, SLC5A2, SLC6A13, SLIRP, SMIM24, SMIM26, SNRPB2, SOD1, SORD, SUCLG1, TMEM126A, TMEM174, TMEM256, TOMM7, TPT1, TXN, TXNDC17, UBB, UQCR10, UQCRB, UQCRFS1, UQCRH, UQCRQ, WHR1, XAB2, ZNHIT1
Column: CTM2-12-e1010-s012.xlsx-Sheet1-FUOM
Caption: NR1H4‐PAH (monocle2 type3 gene) had a binding motif of high confidence (details in Table **S6)**  Supporting Information  Click here for additional data file

Paper: PMC9460484 (part 6 of 6)
